Paper: PMC9172914
Source: Rummagene, which extracts columns of genes from supplementary tables. Genes are given as human symbols even where the study used another organism, and not in the table's order.

Column: NIHMS1812141-supplement-supplementary_material.docx-0-Genes
Caption: sequencing was compared to their detection in clinical germline testing using blood samples (See **Supplementary Methods**)
Genes (42): DICER1, CDH1, RAD51C, RAD51D, SDHD, MLH1, SUFU, BRIP1, NF2, MSH2, CHEK2, NF1, VHL, SDHA, TERT, BARD1, BAP1, NBN, APC, ATM, TSC1, BRCA2, CDK4, SMAD4, MSH6, SDHC, PALB2, STK11, RB1, FH, BRCA1, FLCN, SDHB, CDKN2A, TP53, PMS2, SMARCB1, MEN1, RET, TSC2, SMARCA4, SDHAF2

Column: NIHMS1812141-supplement-supplementary_material.docx-1-CSG
Caption: sequencing was compared to their detection in clinical germline testing using blood samples (See **Supplementary Methods**)
Genes (16): NF1, PALB2, TP53, MLH1, BRIP1, RAD51C, BRCA1, MSH6, CHEK2, BAP1, BRCA2, PMS2, RB1, ATM, RAD51D, MSH2

Column: NIHMS1812141-supplement-supplementary_material.docx-2-CSG
Caption: sequencing was compared to their detection in clinical germline testing using blood samples (See **Supplementary Methods**)
Genes (8): CHEK2, RAD51C, BRCA2, NF1, RB1, BRIP1, ATM, TP53

Column: NIHMS1812141-supplement-supplementary_material.docx-3-CSG
Caption: sequencing was compared to their detection in clinical germline testing using blood samples (See **Supplementary Methods**)
Genes (5): CDH1, FH, APC, BARD1, DICER1
